Paper: PMC12809092
Gene lists read by software from the paper's tables and supplementary files (Rummagene). Names were converted to human gene symbols, whatever the organism studied; row order is not kept.

Column: mmc1.docx-2-Symbol
Genes (84): RHEB, IGF1, MAPK8, CDC42, MAP2K1, GRB2, TSC2, EIF4B, ILK, FASLG, PDGFRA, CDKN1B, RBL2, AKT2, TLR4, RASA1, FKBP1A, ADAR, MAPK3, PDK2, CD14, PTK2, EIF4E, RAC1, PIK3R1, NFKBIA, TIRAP, FOXO3, CSNK2A1, PAK1, PRKCB, RHOA, WASL, ELK1, TSC1, PRKCA, PIK3CA, PIK3R2, PDK1, HRAS, FOS, TOLLIP, PABPC1, PIK3CG, ITGB1, YWHAH, EIF2AK2, EIF4G1, BTK, BAD, RAF1, NFKB1, APC, IGF1R, MYD88, CASP9, PDPK1, MTOR, TCL1A, CHUK, SHC1, IRAK1, CCND1, RPS6KB1, GJA1, IRS1, RPS6KA1, EIF4EBP1, MTCP1, CTNNB1, MAPK1, FOXO1, PTEN, SRF, JUN, MAPK14, GRB10, AKT3, GSK3B, HSPB1, SOS1, PRKCZ, PTPN11, AKT1

Column: mmc1.docx-3-Symbol
Genes (84): RPS6KA2, RHEB, TSC2, PRKAG2, GSK3B, PRKCA, INSR, VEGFA, MTOR, PIK3C3, RPS6KB1, MAPK1, SGK1, RRAGA, DDIT4, EIF4B, PLD1, PIK3CA, TP53, ULK2, PRKCE, INS, RHOA, PDPK1, PTPA, PRKCG, IGF1, PTEN, MAPKAP1, AKT1S1, PIK3CG, DDIT4L, MYO1C, PRKAA1, CDC42, HIF1A, YWHAQ, FKBP1A, HSPA4, IKBKB, STK11, RRAGC, RPS6KB2, RPS6, PRKAG3, EIF4E, PRKCB, STRADB, TSC1, RRAGD, MLST8, PRKAA2, RICTOR, CAB39L, IRS1, PRKAG1, RPS6KA5, AKT1, AKT3, RPS6KA1, ILK, MAPK3, PPP2CA, TELO2, DEPTOR, IGFBP3, EIF4EBP1, PIK3CB, VEGFC, EIF4EBP2, CAB39, PRKAB1, AKT2, PPP2R2B, VEGFB, CHUK, HRAS, ULK1, FKBP8, RPTOR, PLD2, PIK3CD, RRAGB, PRKAB2
